Paper: PMC12680633
Gene lists read by software from the paper's tables and supplementary files (Rummagene). Names were converted to human gene symbols, whatever the organism studied; row order is not kept.

Column: 41523_2025_852_MOESM2_ESM.xlsx-S3_1_Menopausal_status-S3_1_Association_of_copy_number_losses_with_Menopausal_status_Groups_Post_Pre_55_25; 41523_2025_852_MOESM2_ESM.xlsx-S3_2_Histological_Type-S3_2_Association_of_copy_number_losses_with_Histological_Type_Groups_Ductal_Lobular_60_17; 41523_2025_852_MOESM2_ESM.xlsx-S3_3_Multifocal_Multicentric-S3_3_Association_of_copy_number_losses_with_Multifocal_Multicentric_Groups_No_Yes_65_15; 41523_2025_852_MOESM2_ESM.xlsx-S3_4_Histological_Grade-S3_4_Association_of_copy_number_losses_with_Histological_Grade_Groups_G1-G2_G3_Unknown_63_15; 41523_2025_852_MOESM2_ESM.xlsx-S3_5_Clinical_nodal_status-S3_5_Association_of_copy_number_losses_with_Clinical_nodal_status_Groups_N0_N1_55_25; and 4 more
Genes (29): AR, BRAF, CCND1, CCNE1, CDH1, CDK12, CDK6, CDKN1B, CDKN2A, ERBB2, ESR1, FAT1, FGFR1, FGFR2, FOXA1, GATA3, KRAS, LATS1, MAP2K4, MAP3K1, MAPK1, MTOR, NCOR1, NF2, NOTCH1, NRAS, RB1, ROS1, TP53

Column: 41523_2025_852_MOESM2_ESM.xlsx-S3_6_Ki67_at_BL-S3_6_Association_of_copy_number_losses_with_Ki67_at_BL_Groups_20_20_Unknown_34_33
Genes (27): AR, BRAF, CCNE1, CDH1, CDK12, CDK6, CDKN1B, CDKN2A, ERBB2, ESR1, FAT1, FGFR1, FGFR2, GATA3, KRAS, LATS1, MAP2K4, MAP3K1, MAPK1, MTOR, NCOR1, NF2, NOTCH1, NRAS, RB1, ROS1, TP53

Column: 41523_2025_852_MOESM2_ESM.xlsx-S3_10_CCCA-S3_10_Association_of_copy_number_losses_with_CCCA_Groups_2_7_2_7_Unknown_44_14
Genes (27): AR, BRAF, CCND1, CCNE1, CDH1, CDK12, CDK6, CDKN1B, CDKN2A, ERBB2, ESR1, FAT1, FGFR1, FGFR2, GATA3, KRAS, LATS1, MAP2K4, MAPK1, MTOR, NCOR1, NF2, NOTCH1, NRAS, RB1, ROS1, TP53

Column: 41523_2025_852_MOESM3_ESM.xlsx-S4_1_Menopausal_status-S4_1_Association_of_copy_number_gains_with_Menopausal_status_Groups_Post_Pre_55_25; 41523_2025_852_MOESM3_ESM.xlsx-S4_2_Histological_Type-S4_2_Association_of_copy_number_gains_with_Histological_Type_Groups_Ductal_Lobular_60_17; 41523_2025_852_MOESM3_ESM.xlsx-S4_3_Multifocal_Multicentric-S4_3_Association_of_copy_number_gains_with_Multifocal_Multicentric_Groups_No_Yes_65_15; 41523_2025_852_MOESM3_ESM.xlsx-S4_4_Histological_Grade-S4_4_Association_of_copy_number_gains_with_Histological_Grade_Groups_G1-G2_G3_Unknown_63_15; 41523_2025_852_MOESM3_ESM.xlsx-S4_5_Clinical_nodal_status-S4_5_Association_of_copy_number_gains_with_Clinical_nodal_status_Groups_N0_N1_55_25; and 5 more
Genes (33): AR, BRAF, CCND1, CCNE1, CDH1, CDK12, CDK6, CDKN1B, CDKN2A, CSMD3, ERBB2, ESR1, FAT1, FGFR1, FGFR2, FOXA1, GATA3, KRAS, LATS1, MAP2K4, MAP3K1, MAP3K13, MAPK1, MTOR, MYC, NCOR1, NF2, NOTCH1, NRAS, PIK3CA, RB1, ROS1, TP53

Column: 41523_2025_852_MOESM3_ESM.xlsx-S4_6_Ki67_at_BL-S4_6_Association_of_copy_number_gains_with_Ki67_at_BL_Groups_20_20_Unknown_34_33
Genes (32): AR, BRAF, CCND1, CCNE1, CDK12, CDK6, CDKN1B, CDKN2A, CSMD3, ERBB2, ESR1, FAT1, FGFR1, FGFR2, FOXA1, GATA3, KRAS, LATS1, MAP2K4, MAP3K1, MAP3K13, MAPK1, MTOR, MYC, NCOR1, NF2, NOTCH1, NRAS, PIK3CA, RB1, ROS1, TP53

Column: 41523_2025_852_MOESM4_ESM.xlsx-S5_1_Menopausal_status-S5_1_Association_of_somatic_mutations_with_Menopausal_status_Groups_Post_Pre_55_25; 41523_2025_852_MOESM4_ESM.xlsx-S5_2_Histological_Type-S5_2_Association_of_somatic_mutations_with_Histological_Type_Groups_Ductal_Lobular_60_17; 41523_2025_852_MOESM4_ESM.xlsx-S5_3_Multifocal_Multicentric-S5_3_Association_of_somatic_mutations_with_Multifocal_Multicentric_Groups_No_Yes_65_15; 41523_2025_852_MOESM4_ESM.xlsx-S5_4_Histological_Grade-S5_4_Association_of_somatic_mutations_with_Histological_Grade_Groups_G1-G2_G3_63_15; 41523_2025_852_MOESM4_ESM.xlsx-S5_5_Clinical_nodal_status-S5_5_Association_of_somatic_mutations_with_Clinical_nodal_status_Groups_N0_N1_55_25; and 6 more
Genes (8): CDH1, KMT2C, MAP2K4, MAP3K1, MUC3A, PIK3CA, TP53, TTN
